Paper: PMC6684084 (part 3 of 3)
Source: Rummagene, which extracts columns of genes from supplementary tables. Genes are given as human symbols even where the study used another organism, and not in the table's order.

Column: pntd.0007589.s009.xlsx-IFN_beta_enriched_genes-RSAD2
Caption: p-value = 19.9, with 71 genes found in this overlap, including NUPR1 (Fig 3A–3D; **S3 Table**)  Type I IFN and L-lep gene enrichment analysis in M. leprae induced gene signature.(XLSX)  Click here for additional data file
Genes (66): ACSM5, APOBEC3A, ATP10A, AXL, BLZF1, CCL5, CCL8, CD80, CDKN1C, CHST12, CKB, CNP, CXCL12, DHX58, DPP4, GMPR, HELZ2, HERC5, HERC6, HESX1, IFI27, IFI44, IFI44L, IFI6, IFIH1, IFIT1, IFIT2, IFIT3, IFIT5, IFITM1, IFITM3, IRF7, ISG15, ISG20, JUP, LAMB1, LY6E, MAP1LC3A, MX1, MX2, NEURL3, NUPR1, OAS1, OAS3, OASL, PARP15, PDGFRL, PIWIL4, PNPT1, PPM1K, PRLR, RABGAP1L, RIGI, RTP4, RUBCN, SAMD9, STAP1, TNFSF10, TNFSF18, TOR1B, TRANK1, TRIM5, TTC21A, TUFT1, USP18, ZNF618

Column: pntd.0007589.s009.xlsx-L-lep_enriched_genes-IFIT2
Genes (76): ACP5, ACSM5, ADAM12, ADAM28, AKR1B1, ALK, APOE, ASRGL1, ATP6V0D2, CCL23, CDS2, CES1, CLCN7, CLEC4E, CPEB4, CXCL5, CYP27A1, DAPK1, DDHD1, DDX60L, DENND5B, DHRS9, DMXL1, DNM3, DOCK4, ELL2, FAM20C, FARP1, FCHO2, FUCA1, GK, GM2A, HS3ST2, HSD17B14, IFI27, IFIT1, IL27, JAKMIP2, KCNJ5, KIAA0513, KLHDC8B, KYNU, LILRB1, LILRB4, MGLL, MME, NUPR1, OAS1, PARP15, PDE4DIP, PDGFC, PDLIM7, PRLR, RARRES1, RDX, RHBDF1, RPS6KA2, SETDB2, SGTB, SIGLEC1, SLC15A3, SLC17A5, SLC29A1, SPATA7, ST18, TBC1D2, TMEM140, TREML1, TRIM14, TRIM25, TXNRD1, UCHL1, UNC93B1, VNN2, WDR91, ZFYVE16
